Paper: PMC12202500 (part 2 of 4)
Gene lists read by software from the paper's tables and supplementary files (Rummagene). Names were converted to human gene symbols, whatever the organism studied; row order is not kept.

Column: 43018_2025_963_MOESM14_ESM.xlsx-ED_Fig_3i_ref_markergenesetl-Wouters_Melanocytic_cell_state
Genes (1211): SNX10, APOE, TMEM255A, ULK3, SCIN, SLITRK2, VAT1, AXIN2, PGBD5, ZNF296, SYT5, SPTBN2, ANKRD6, CCDC171, APOBEC3H, CECR2, PGM1, CROCC, TRIM63, FGD3, CA7, SLC12A1, RAD54L2, MREG, M1AP, HSD17B14, RHOQ, RAB32, AOC2, PLA2G6, PAAF1, TGFBR3, CLYBL, CTSG, MFAP3L, TBX2, ANKRD30B, NEDD4L, STAM, FAM81A, FIG4, CYB561A3, GAPDHS, C16orf96, ASB2, BIK, HPS4, SRRM3, ODC1, PIK3CD, PGAP6, CLCN5, RAB33A, NPL, ZMYND12, FGFR4, TDRD3, STON2, RDH12, IP6K3, DTNB, HIRA, ADM2, PDGFD, IFT81, VPS18, SLC5A1, NPPC, C9orf43, FARP2, CPB2, MRPL44, EPHA8, ADAM11, GPM6A, DIPK1B, TTC23L, RAVER2, CASKIN1, TUBB4A, IL1RAP, HBQ1, C1QTNF4, PELI1, MUTYH, BCL2A1, ISG20, ARSI, YBX1, FCGR2B, DSTYK, HSPA9, GOT1, GJB1, MLIP, NEU3, SOX6, SP5, ST6GALNAC3, PDK4, ERVFRD-1, IL6R, ACP5, HPDL, FAM181B, MELTF, LGALS3, HPCAL4, F10, TUBA8, ST3GAL6, PDZRN3, QPRT, ZDHHC11B, FCRLA, DHX33, ZNF704, LDB3, COBL, CPNE5, GSTO2, PLLP, APCDD1, COL9A1, CLCN7, DPH5, GRAMD4, GRK3, DUSP2, DCT, CPEB1, NDUFAF4, C16orf89, ZNF257, KIF6, BMPR1B, ST6GALNAC2, ECHDC3, RDH8, KLRG1, CENPM, MAD2L1BP, DHCR7, ZNF114, PELI2, TMEM177, ROR1, PRSS21, SORT1, ARRB1, BCL7A, ERBB3, TKTL1, SMS, PNLIPRP3, TNFRSF19, ALK, LARGE2, KCNG3, CLDN14, ADO, ITPK1, TNFRSF14, HES6, DAB2, WIPF3, SREBF2, ACO2, CTSH, PRAME, KIT, GAS7, CNTFR, PPT2, PDE3B, LRP8, SULT1C2, LMTK1, SLC7A5, RASIP1, FAM161A, STK32A, GSTM4, SPON2, LYST, SOX13, PEX10, SLC3A2, TSPAN10, MATK, SPATA12, PRKCB, DAAM1, RPH3A, MYC, ATP10A, LRGUK, CES3, PLD1, GPR153, ZFYVE16, RNLS, DIPK1C, NDUFV1, ADCY1, FRAT2, MSI1, NBL1, APOC1, MIOX, NPR1, MVD, SDIM1, KLHL24, EFR3B, PPP1R3D, TMEM268, SIDT1, E2F2, ATP6V0B, ZBTB10, C10orf143, TYSND1, XYLB, ULK4, GLUD2, MED15, NARS2, UCN2, TRAK2, SLC13A3, ACSS1, TMEM229B, GJA3, DDX25, ALDH1A2, HTR2B, CHD7, MYO16, TMEM266, GPM6B, LARGE1, GHITM, SLC5A6, CBLB, STXBP6, COL26A1, ENTHD1, IGDCC4, NUP50, ICOS, GPRC5B, IGSF11, CYP1A1, HEATR5A, DPH2, DLGAP1, SLC1A4, TENT5C, GSTO1, GNPTAB, GPR161, ZMYND15, PRXL2A, FGF13, CITED1, UPP1, ONECUT1, HS1BP3, PTK6, KCNQ4, MCIDAS, OCA2, SLC11A2, MEGF11, MAL, GAREM1, AIFM2, FAXC, ITGB7, CAPG, SLC7A8, FNDC10, ITK, SYT14, BICDL1, MARCKSL1, MCF2L, POU3F1, RNF144B, ATP11A, CYGB, ZNF208, BBS5, LYL1, LIG3, NANOS1, ABCB5, BORCS5, TMEM86A, MFSD12, NOX4, CRACDL, GPR157, FSTL4, COL11A1, REG3G, CEACAM1, KCNK5, SEMA6D, MYO5A, SLC30A3, DTX1, BAIAP2L2, HECTD2, RMND1, TESK2, FUT3, SLC30A10, YARS1, CYSTM1, QPCT, RGR, ST6GALNAC1, TACR2, B3GAT1, IL16, MPPED2, TESC, FOS, RANBP10, KCND3, SLC67A1, ACAT2, SIRAL2, KCNQ1, ENHO, PRDM7, ACSL1, PRKCH, PAEP, RIMS4, SFXN4, TLE6, MRO, ALDH3B2, CACHD1, GAS2L3, KRT27, PIP4P2, MYL10, USF2, CDH3, SLC66A1, GRHL1, MAPT, ERFE, MERTK, RBPMS2, ACSL3, DYDC2, ZNF280B, CPM, ZNF385C, MYCL, BAAT, WHRN, OMG, RUNX3, SLC6A12, UST, EIF5A2, PTP4A1, SHTN1, P2RX7, DIP2B, FRMPD1, FCER1G, FAHD2B, PPARGC1B, TRIM33, ACTL10, KAT2B, MACROD1, MMP8, SLC18B1, EIF3L, VAV3, TPPP, MTCL3, SESN2, DYNC1I1, EXTL1, LCP2, TBC1D16, PMP2, PC, SERP2, GDF15, FAM174B, TDRD7, DNAJA4, NPM3, ZNF74, TMEM215, C2, NRROS, DUSP16, POMC, ACCSL, TAMALIN, AK7, CFAP20DC, ONECUT2, MGAT4A, TRAF3IP2, BAALC, RAB3C, KCNJ4, SEPTIN3, RASSF3, PARVB, EGR2, PPEF1, DDI2, FAM149A, RGS12, MTHFR, HEY1, INPP5F, FAM133A, MINAR1, FASTKD4, ENTPD1, ATP6V0A4, ABCG5, SCUBE2, SLC19A2, PLTP, ETV4, H2AJ, MCTP1, R3HCC1L, RAB38, AIFM1, SLC16A6, C16orf86, TMEM176B, RASEF, ORAI1, PDE4B, SGCD, FAM167B, PRTG, TIMM50, OTX1, XG, ASPNAT, OSGIN1, TFF3, TC2N, PSD2, ZC3HAV1L, OSTM1, KCNAB2, STAT5A, FASN, RAB39B, OSBPL1A, LONRF1, PNLIPRP2, DGCR6L, BNC2, NDUFAF6, MOB3B, PPY, HOXD1, SPRR2D, FAM180B, LRRN4CL, PPFIA1, SCML4, FRMD4B, SDCBP, CCL18, CYTH3, PSEN2, HMOX1, SORCS1, LRRC34, IRX5, COL14A1, SLC45A2, RAB3IL1, FAM53B, HTR3B, MYB, MS4A7, IVNS1ABP, ADCY2, CYP51A1, PRUNE2, EEIG2, NIN, SNCB, CXorf65, GNAL, FAM186B, PLEKHO2, KAZN, KREMEN2, RAB27A, HUS1B, TSPAN33, GPR137B, LRP2, CFAP61, CTHRC1, UCHL1, SLC6A15, ACOT11, CBFA2T3, GSTP1, TYRO3, COL22A1, SOX8, MDN1, STK40, LPAR3, SPARCL1, LHFPL3, RHCE, HAO2, MAP7, C11orf24, LAMA1, NPHP4, MARS2, ITPKB, SPSB1, SLC24A4, SGK1, SRCIN1, LRCOL1, SLC16A10, C21orf91, PIK3R3, GALM, CA14, SPACA3, SLC38A8, AQP5, GK, CD48, NRG2, SLC31A1, FBLN5, VXN, FAM124A, ATP6V0D2, FUOM, CDH1, FBXL7, MAP6D1, GREB1, NAT16, CHCHD10, RHBDD3, LMX1B, TRIM62, USP51, SH2D3C, PPM1H, DIP2C, CTTNBP2, CKMT1A, LGI3, MYO10, ADGRG1, KRABD1, ESRRA, TM4SF19, LONRF3, GRAP2, TYRP1, GNPDA1, NCK2, RBKS, SMPD2, EPM2A, EDNRB, STX7, MXI1, CPVL, NRG3, PHGDH, CPN1, GNG7, CYP7B1, TLCD4, RASGEF1A, TPBGL, SLC43A3, RPP25, SLAMF1, TRIM51G, PACSIN2, LONRF2, TCFL5, TST, CHN2, VPREB3, ACOT7, PPP1R14C, MORC1, FBLL1, DNAH6, SLC39A6, APOD, CTH, HOXD12, NKAIN4, MATN4, ROBO2, TRIM48, IRF4, ZNF703, RAD51B, LDLRAD3, CKMT1B, GGA1, NT5M, TTYH2, INPP4B, KLK4, CIROZ, GRM1, MYLK3, MAST1, TPD52, GPRIN3, SMIM24, GPR84, ESR2, RNF125, CIB2, ADCK1, HSD3B2, MIIP, DNASE2B, DAPK1, ST3GAL4, PRR5, ATP6V1C1, BDH1, STXBP1, SRRD, IMPA2, GALNT3, ESR1, LRRC8B, CHST11, ENTREP1, PIK3CB, CDK5R1, RAB11FIP4, SCD, CPA2, C11orf96, RIPK4, IDH3A, LINGO1, AIFM3, MTUS1, CT45A5, GYPC, CNIH3, LRP4, XPNPEP3, LYSET, NHSL1, OR2C3, GPR3, TMCC2, ASB4, ZBTB24, ANKRD9, HPGD, CHKA, RAD9A, PRMT7, PIM3, TPK1, INSYN1, SSX1, AMDHD2, LHFPL1, IL17D, RNF144A, NCAPH2, LURAP1, SHMT2, SCARB1, CTLA4, FNIP2, GAB2, TRIB3, NCALD, ABCC2, PIWIL2, PARS2, RENBP, STKLD1, BCL2, C1orf115, PRCD, BEGAIN, TMEM200B, UBL4B, FAM20A, BACH2, MMP17, H3C3, HOGA1, CCNB1IP1, SLC39A11, POU3F2, KLF15, BCAS3, RETREG1, LONP2, MCOLN2, NR2E1, PLEKHA5, QDPR, HSPA12A, SDC3, WARS1, IRX6, PROS1, PLCG2, BARHL2, SDHB, NLGN1, SORBS1, EPHA10, TMC8, TMPRSS13, WIPI1, SLC27A3, HDAC4, PRKG2, FAM78A, PHACTR1, CHCHD6, HRK, ANKRD54, NLRP2, ATOX1, SLC6A8, SS18L1, ZNF749, MTURN, NRL, RPUSD3, SRSF12, SUN3, DGCR6, CRACD, UBE3D, RRAGD, IDH1, ATAD3A, PIK3AP1, ATP1A1, FN3K, GJC3, KLK1, ZC3H13, PFKFB2, IGF1, ATP1A3, ITIH3, RGS1, TMEM51, SNCA, HSPBAP1, OR7A5, VAX1, MDGA2, NSG1, MTFP1, USP18, ANKRD39, CTNNA2, OLIG1, NOTUM, ZNF689, NAB2, LIMK2, GPAM, EGR3, HMG20B, PTER, CRYM, PRICKLE3, IL12RB2, DYNLT4, ANXA3, ZBTB8B, USP54, SLC19A3, MPZ, GADL1, BIRC7, ANKS1A, AFG3L2, RADIL, INKA1, CABLES1, ASAH1, CD22, TINCR, LRRC39, PPP2R5A, BATF, LEF1, IRX1, GDPD5, HPS1, KCNH8, VWF, PLB1, CLCNKB, CERS1, HADHB, AKAP19, GCAT, WNK2, RPS6KA5, SLC7A2, GOLGA7B, LRPPRC, KICS2, IGSF8, ISM1, DUSP15, RPS27, SV2B, PLA1A, MIMS1, DLL3, NUP93, NNT, SEPTIN4, RAB6B, UROC1, CDK2, PHLPP1, CNNM2, HPN, ESYT3, CTNNB1, HAGHL, CGN, GPNMB, FAM163A, PPARGC1A, DCDC2, PPFIBP2, S100B, SIRPA, LRMDA, SLC25A13, PALD1, VGF, FADD, HDDC2, NRTN, ADAM23, CKMT2, DUSP9, KLHL14, TLX3, ARSG, METTL9, TRPM1, SLC25A33, SASH1, ASIP, SLC17A9, SGSM3, EFHD1, USP53, AKR7A2, CLN6, CDIP1, SYK, MAD1L1, SMIM45, ZNF536, SYT7, RHCG, NRAP, PRRT4, RGS10, GNB1L, SPIRE1, ST8SIA6, SORD, ACSBG1, WDR91, UBAP1L, ANXA13, MYO1D, AVPI1, FOXN4, NMRK2, PKNOX2, ETNPPL, NPAS1, PTP4A3, SLC25A16, DRAM2, FCGR2A, NR4A1, SLC24A5, ASPA, PLXNC1, TANGO2, PRR22, PIR, YPEL4, TRPV2, GFOD1, CHST6, TPCN2, SOX10, DEFB126, TAFA5, GATM, PMEL, SYT6, TEKT5, SAMD5, TRIB2, TMEM64, CYP27A1, PPARA, FMN1, STOX2, RTN4R, CHCHD3, AFG1L, TBC1D7, FRAT1, FAT2, MMACHC, TOMM7, THEMIS2, ADIPOR2, ZNF697, PPIL6, CPLX1, SOAT1, FABP3, FABP5, CIMAP1D, DHCR24, WDR3, PLEKHH1, MUC5B, RBPJL, GRTP1, MAPK4, PLEKHG1, PLSCR1, KLHDC8A, PAG1, RBM15, PKLR, BCAN, FSTL5, TMC6, ARNT2, NAT8, THNSL1, SERPINF1, PLEKHB1, TNS1, ARHGAP15, NKD1, REPS1, EPB41, ENTPD6, SLCO5A1, PLEKHA4, TRPM8, BCL2L13, HERC5, SETDB2, MSC, TMEM53, ATP6V1B2, LZTS1, PEPD, AHCYL1, FBXO25, SMPDL3A, FYN, SERINC5, LIPT2, PIP5K1B, PRKD3, SLC5A4, MITF, RGS20, KLHL6, AP1S2, ACSL6, NKAIN1, TTC39A, KIAA0930, CREM, FBXO7, PCSK9, BHLHE41, RLBP1, BTK, MICAL1, TPPP3, WFDC1, STUM, MBP, TMEM97, PYCARD, MTOR, PRODH, LRRC8D, GPR143, ABHD6, HEY2, CCDC154, GABRG3, PPP1R3F, FREM1, MCOLN3, CACNA1H, MAFF, HDHD5, CFAP65, CARMIL3, RAP1GAP, NFIA, NOAZFP, HSPA2, BEST1, CRTAC1, FXYD3, SGK3, EEPD1, BEND3, STRADB, AMHR2, CAMKMT, SLC5A10, ARHGAP42, TRIM47, CHRNA7, PTAFR, VEPH1, ALDH1A1, SLC6A17, GLB1L3, PRDM13, CELF2, CAPN3, SSU72, APOLD1, UNC5CL, ASB13, NR4A3, C12orf76, ALDH2, KLHL32, COL5A3, TYR, IL10, RTBDN, ZNF280A, IGHMBP2, ATP6V0A1, RCC2, CCL17, P2RX4, HR, OTUD7A, SEMA6A, WDFY1, TEX15, CHAC1, C1QTNF12, ANKRD44, CARD14, CACNA1D, RFPL2, ACOT12, TMPRSS2, CPXM2, PIP4K2A, ABLIM1, NUDT8, VTCN1, RCOR2, PCK2, ESPN, MYH10, ESRP1, TSTD1, SLC7A4, TRIM51, DENND10, KCNIP2, KRTAP19-1, SAMM50, HTN1, BIN3, RAB17, PDE10A, STX3, FHIT, FCMR, SFTPC, C10orf90, TRIM2, ALDH1L2, GRB10, GYG2, CHST2, TMEM201, PIGH, PTCRA, GPHN, STX11, AUNIP, CD63, KCNQ5, KCNN2, DENND2D, FOXD3, BMP7, PSPH, ORC1, PI15, PHF21B, DENND1C, KCNAB1, DAAM2, EMILIN2, GMPR, KCNJ13, EN2, ASS1, ATP6V1E2, SLC25A5, ANKS1B, AK9, TLNRD1, TDRD12, NSUN5, MMP15, SPRY4, MLANA, ZNF106, CSKMT, OC90, C2CD4D, OXNAD1, GCNT3, ADSL, KLHL22, GLMP, GPR19, GPR18, TRAPPC6A, ST7, CHGA, ITGAX, MAP3K11, SLC35B4, ASB11, SYNE2, UBL3, SH3TC1, LRRC4, ACACB, EOMES, ETV5, ITGA7, LITAF, MORN1, MAN1C1, RXRG, TMEM169, ASRGL1, ZCCHC17, C5orf22, RNF19B, PROM1, PDE3A, MAPK8IP2

Column: 43018_2025_963_MOESM14_ESM.xlsx-ED_Fig_3i_ref_markergenesetl-Tsoi_melanocytic
Genes (62): CAPG, ADCY2, LXN, KCP, NR4A3, ABCB5, RNF144B, CEACAM1, DENND2D, PRKCB, PRDM7, GOLGA7B, APOLD1, DNAJA4, EPHA5, HMOX1, VEPH1, ANKRD30B, TPPP, TNFRSF14, CCDC171, TRIM63, MAT1A, RNLS, SLC7A8, RGS12, TSPAN10, TRPM1, MLANA, ATP6V0D2, OCA2, SACK1H, PRUNE2, CDH3, ADAM23, TTC39A, MYO1D, TDRD3, CCL18, FAM174B, GPR143, H2AJ, FYB1, AKAP19, IL12RB2, SEMA6A, GFOD1, MAPK4, SLC16A6, NAV2, ABCD1, HSD17B14, RUNX3, QPCT, ENTHD1, KCNAB2, CFAP61, CDH1, ZDHHC11B, PYCARD, SLAMF7, IL16

Column: 43018_2025_963_MOESM14_ESM.xlsx-ED_Fig_3i_ref_markergenesetl-Tsoi_NeuralCrest
Genes (66): IER3, NES, EML1, TMEM171, CEMIP, SOX2, LRRC15, ITGB8, SEMA3B, SLC24A3, TGFA, SERTAD4, SHISA2, S100A6, FOXC2, PXYLP1, MUC5B, CADM3, TSPAN13, CD96, CCL2, FAM135B, SLITRK6, AIM2, EHF, ST8SIA5, CYB5R2, BST1, WNT5A, CXCL8, OPRD1, PCSK5, TGFBI, GDNF, SQOR, CHST1, PMEPA1, NRXN3, TMEM47, ABCA6, PLA2G7, TFAP2C, CACNA2D3, ANGPTL4, STK32B, HHEX, FAT3, PHLDA2, CTSS, FEZ1, TCAF2, MAP1LC3A, CHST2, RAMP1, ZNF469, CSRP2, NTM, KIAA1755, GLI2, SULF1, SFRP1, DRD2, SH3PXD2A, DEPDC7, FLT1, CADM1

Column: 43018_2025_963_MOESM14_ESM.xlsx-ED_Fig_3i_ref_markergenesetl-Tsoi_Transitory
Genes (29): SOD3, MAMDC2, SORL1, RAPGEF4, MMP15, PRSS33, TSPAN7, EBF3, LSAMP, PLBD1, BCHE, CX3CL1, SEMA3E, COL9A1, FXYD3, GDF11, PCSK6, XYLT1, ALDH1A1, LRRTM4, NPR1, NELL1, SCRG1, ANO4, COL11A2, PCDH7, MCAM, SELENBP1, RNASE1

Column: 43018_2025_963_MOESM14_ESM.xlsx-ED_Fig_3i_ref_markergenesetl-Tsoi_Undifferentiated
Genes (118): MECOM, TMEM200A, SAMD11, SLPI, PLAU, CCDC69, DSE, MICAL2, CDH4, AMIGO2, PSG4, LYPD6B, TOR4A, CRIM1, FOXA1, KRT7, IL7R, GPRC5A, ADAMTSL1, SCN5A, IRS1, ZNF185, SAMD12, SOX9, TBC1D2, FLNC, CARD11, KISS1, ZDHHC2, ACSL5, IL4R, CDK15, NMT2, SFN, AR, MARCHF4, HES7, CYP2S1, KRT8, TNFSF18, RUNX2, CALB2, PITX1, PLAGL1, INSYN2B, FAT4, ZNF467, CCDC88C, F3, KRT86, SERPINB7, CLU, TMEM40, ATP8B1, GATA2, TNFAIP2, TRERF1, PADI3, PHLDB2, AJUBA, PLAC8, FMNL1, GLIS2, COLEC10, ODAD2, BNC1, SH3RF2, PBX1, GPRC5C, SLC16A14, KRT80, CORO6, ZIC2, MYEOV, DIO2, CNN1, FERMT1, NUAK1, PKP2, ANKRD1, ABCG2, CREB3L1, IGFN1, BASP1, DOCK2, CITED2, ARHGAP29, SLC8A1, REN, LAMA5, SCNN1A, KRT18, DMBT1, F2RL1, KRT81, ELFN2, CDYL2, JUP, PLEKHA6, CPA4, VASN, BDNF, PDGFC, PSG5, PSG9, MGST1, NTNG1, SLC38A4, ABTB3, TMEM184A, TBL1X, TOX, GALNT6, PAWR, GDA, EGFR, UCP2, SECTM1

Column: 43018_2025_963_MOESM14_ESM.xlsx-ED_Fig_3i_ref_markergenesetl-Rambow_mitosis
Genes (56): CDKN3, DLGAP5, NUF2, BUB1, CENPE, CDCA8, SKA1, FOXM1, ANLN, CDC25C, KIF18B, NDC80, UBE2C, TUBB, NUSAP1, NEK2, AURKB, SGMS2, KIFC1, KIF2C, RAN, KIF4A, KIF15, CENPF, FBXO43, CDCA5, GMNN, BIRC5, CKAP2, CCNA2, CDC20, SPC25, SKA3, KNG1, TPX2, BUB1B, PLK1, TACC3, PTTG1, KIF11, CENPA, PLK4, STMN1, ZWINT, SPAG5, TOP2A, MAD2L1, CENPW, CCNB1, TTK, MKI67, CCNB2, CDK1, MYBL2, CDC25B, ESCO2

Column: 43018_2025_963_MOESM14_ESM.xlsx-ED_Fig_3i_ref_markergenesetl-Rambow_pigmentation
Genes (14): SNAI2, EDNRB, TRPM1, FABP7, TYRP1, TYR, MLPH, GPR143, PMEL, RAB27A, SLC24A5, MLANA, SLC45A2, KIT

Column: 43018_2025_963_MOESM14_ESM.xlsx-ED_Fig_3i_ref_markergenesetl-Rambow_invasion
Genes (48): DDAH1, PTGER4, VSNL1, LMO4, LOX, BGN, PDGFRB, SOX4, FOSL2, TGM2, RGS16, COL3A1, MGP, SPRY2, ANGPTL4, RGS5, IGFBP5, LOXL2, NR2F1, VEGFA, PRDX1, BCAT1, FGF1, TGFBI, EDNRA, TMSB4X, GPC3, PLXDC1, NES, DLX1, NDNF, COL1A1, CYSLTR2, IGFBP6, VCAN, COL1A2, CDH2, UNC5B, CDH13, SLIT2, FABP4, CCL2, IL13RA2, DLC1, AXL, TNC, ERRFI1, SH2B3

Column: 43018_2025_963_MOESM14_ESM.xlsx-ED_Fig_3i_ref_markergenesetl-Rambow_neuro
Genes (36): SEMA3B, VCAN, S100A4, SYT11, AQP1, PRIMA1, CADM1, SLITRK6, ADAMTS4, ATP1B2, L1CAM, LAMC1, TMEM176B, NLGN3, SLC22A17, MPZ, NGFR, GFRA3, THBS2, IL1RAP, ADGB, CNN3, GFRA2, MATN2, COL1A1, IGF1, ATP1A2, GFRA1, COL4A1, PLAT, NRXN1, ITGA6, ITGA1, ANXA1, PDGFB, RSPO3

Column: 43018_2025_963_MOESM14_ESM.xlsx-ED_Fig_3i_ref_markergenesetl-Rambow_immune
Genes (33): STAT1, IFITM1, BCL3, HLA-C, TRIM22, HLA-E, ISG15, IRF7, HLA-F, IFI6, PLSCR1, BST2, OAS1, IFI44, CXCL10, PSMB9, IFIT1, HLA-A, IFI35, OASL, STAT2, TAP1, IFIT3, OAS2, IFITM3, IFIH1, HLA-B, IFIT5, BIRC3, PSMB8, RSAD2, OAS3, MX1

Column: 43018_2025_963_MOESM14_ESM.xlsx-ED_Fig_3i_ref_markergenesetl-Rambow_MITF_targets
Genes (106): TYR, VAT1, CKMT2, VAV3, GJB1, AGAP6, MDH1, PLEKHB1, APOD, S100B, SEMA3C, GMPR, TMEM117, FOXM1, ESRP1, PRAME, BFAR, LGALS3, SAT1, B3GNT5, MYO10, GPNMB, KIT, NTF3, PPARGC1A, ANKS1A, IRF4, ARPC1B, HAGHL, ITGAM, SLC45A2, SLC6A15, TMOD1, MBP, ZBTB37, CIART, SDCBP, ERBB3, GPRIN3, RILPL1, AIF1L, LNPK, MRPL44, EDNRB, ASPNAT, DMKN, FBXO32, DIO2, TRIM2, CD59, TSPAN10, AP1S2, MLANA, ST8SIA6, ADGRG1, TYRP1, TPRN, STX7, TRPM1, ANXA5, APCDD1, FBXL14, TRIM63, SLC29A1, FCMR, MREG, CTSK, PDP2, PROX1, DLGAP5, SNAI2, CA14, TNFRSF14, MSC, PAX9, HACD1, AKAP19, INSYN2B, PLP1, GPR158, RAB27A, LYPLAL1, SORBS2, HPGD, PTTG1IP, GPRC5B, AMD1, FYCO1, MLPH, C1QTNF3, NINJ2, GPR143, ASAH1, DEPDC1, PYGL, BCL2A1, MXD3, MET, DCT, SERPINF1, CD44, CHRM1, CLCN5, SLC24A5, DAPL1, CD63

Column: 43018_2025_963_MOESM14_ESM.xlsx-ED_Fig_3i_ref_markergenesetl-Pozniak_Antigen_presentation
Genes (221): AEBP1, RNF213, PLAAT4, NAMPT, STAT2, TRIM38, CIITA, JUN, EGR3, SERPINE2, HLA-DQA1, LRP2, CNP, TUBA1A, DUSP1, PML, PARP9, BTN3A3, NUB1, EIF2AK2, PGM2L1, WARS1, IER2, C19orf12, IFI16, SELENOM, TYMP, FXYD3, BTN3A1, ZC3HAV1, OAS2, HLA-DPB1, ITPRIPL2, NLRC5, KLF9, STAT1, APOL2, ADAMTS1, REL, RTP4, MMP16, RND3, FOSB, PSMB9, PSME2, SLFN5, FCRLA, SPATA13, VAMP5, IRF7, SAMHD1, ANXA1, MX2, A2M, S100B, FOS, TYR, ICAM1, KHDRBS3, GBP4, PARP14, HLA-DRB5, LGALS3BP, MPZ, OAS3, CAPG, TNFSF13B, ISG15, JUND, AHR, FXYD5, BIRC3, BAALC, KLF4, ZNFX1, CST3, LAP3, TSC22D3, SOD2, FAM111A, C1S, APOL6, BTN3A2, IFITM3, S100A10, IFIH1, RDX, IFI44, HELZ2, RGS16, DAAM2, UBE2L6, GBP3, DDX60L, BST2, APOD, PDLIM4, SNX10, HERC6, ADD3, ATF3, SHFL, BCAP29, SAMD9L, HLA-DQB1, SPARCL1, RGS1, NUPR1, JUNB, FRMD4A, VMP1, IFIT3, NFATC2, HLA-DMA, HLA-A, MX1, APOL1, PSME1, IL18BP, OAS1, MTUS1, FKBP11, CD47, HAPLN3, TRIM22, CTSD, NFKBIA, TAPBP, TNC, XRN1, GPR155, SP100, PTGDS, SAMD9, TAP2, HLA-B, HLA-C, HERC5, NMI, IER3, ADAR, RIGI, CTSO, SFRP1, NFKBIZ, OPTN, CD74, GADD45B, C1R, LDLRAD3, MT1M, HLA-DPA1, RCAN1, CTSS, PARP12, MIA, IGFBP4, PHACTR4, IFI35, FBXO32, XAF1, HLA-F, TAP1, DTX3L, HLA-DRB1, GBP1, CADM1, B2M, CD9, CEBPD, IFIT1, CAMK2N1, NFIX, FGFBP2, PPFIBP1, S100A6, WIPF1, IFITM2, OGFR, IFITM1, HLA-DMB, EGR1, CEBPB, IFI44L, TIMP3, HLA-E, TRIM56, PLSCR1, RBM25, CDH19, CASP1, HLA-DRA, PDIA3, TACC1, CLEC2B, SP110, SLC26A2, MCL1, RCN1, TAGLN2, MT2A, SRGN, GBP2, CAVIN3, CTSZ, NR4A2, MAP1B, STARD13, SERPING1, USP18, RSAD2, IRF1, TRIM69, DDX60, SRGAP2C, GAS7, IFI6, GSDMD, TMEM140, EPSTI1, PSMB8

Column: 43018_2025_963_MOESM14_ESM.xlsx-ED_Fig_3i_ref_markergenesetl-Pozniak_Interferon_alpha_beta_response
Genes (283): DDX3Y, B2M, SEMA3D, SLC25A4, LSM3, SCUBE2, CD276, SORBS1, PLEC, TFAP2B, MSRB2, HR, NDUFB8, SAP25, PIGP, PPM1K, SFTPC, IGF1R, MORF4L1, CFH, PODXL2, SPECC1, PKHD1, DOCK5, RGS10, SOX9, TRPM1, ISG15, SMIM19, CTNNA1, UBE2L6, TOMM7, MRPL23, LGI3, SHISA5, KANK1, FMC1, ATP5MJ, PCSK2, HERC6, TYRP1, GNG11, MBP, CSRP1, PRDX2, BACE2, ADI1, CD81, ATP5PF, RPS27L, SLC6A6, MT1G, PKM, SP110, IFIH1, INPP4B, ESYT2, SCIN, PML, ADCY2, PRELP, DNAI3, GNAI1, ARL2, RETSAT, HERC5, QPCT, COX5A, CKB, OAS1, SGCD, EHD4, SYNM, HMG20B, MAPK8IP2, ENPP2, ABHD2, CDC42EP3, VPS28, RNF130, PARP10, POSTN, DSTYK, SAMD9L, GSN, SEC11A, MX2, PLXNC1, ACSL1, ATP5PO, PALMD, IFIT1, CD44, SOD1, IFITM3, ANXA1, DTX3L, RAMP1, PARP14, NFATC2, ANXA2, RPS17, ATP5MK, IFI6, FGFBP2, NICOL1, CST3, ATOX1, FAM89A, OAS3, IFI44L, KAZN, MYH10, YBEY, GJB1, MYL12A, CYCS, CTSH, BMPR2, RAB27A, BSG, PRSS23, IRF7, CAV2, MAP2, CTSD, MT2A, TPD52, APCDD1, EIF2AK2, DDX60, PLSCR1, RAB32, RBM3, GTF2A2, SLCO4A1, CYGB, SLFN5, ANKRD9, ITPKB, MYO5A, SLC9A3, PMP22, CD9, SLC1A4, DIPK1C, C10orf90, NEO1, IQGAP1, P2RX7, EIF1AY, STAT1, RHEB, FABP7, CRYAB, CSPG4, HELZ2, HEXA, CHMP1B, PDE4B, S100A4, MFSD12, NPTN, CCND3, RPS4Y1, TOM1L2, CTXND1, ANGPT2, HACD3, S100A1, CD99, MMP17, XAF1, TRAPPC6A, BRI3, CALM1, S100A10, DPYSL2, SNX9, HTRA1, ANKS1A, SERPINE2, RCN2, DPP6, OSTM1, AOPEP, HLA-E, MAL, IL6R, MFGE8, NDUFB1, COPZ2, KCNE4, COX6C, TGFBI, NINJ1, COMMD4, RPS12, USP18, MX1, C11orf96, SPATS2L, SNCA, IFI27L1, TMEM106C, CELF2, RSAD2, CYB561A3, CSTB, IFI27, MT1X, ANXA4, CMPK2, BCL2A1, LOXL3, LINGO1, COL4A2, MTHFD1L, RUNX3, SORBS2, GPX3, CIB1, NDUFS6, SLC24A5, ATP6V0E2, CAV1, PSMA4, LGALS3BP, POLR2L, PLP2, COTL1, EMP1, DPP8, MT1E, UBE2Q2, PERP, SEMA3C, GAPDHS, TMBIM4, SPPL3, IL16, ETFB, EMP3, EZR, MAP3K3, CISD1, PARP9, CAVIN1, CTSB, VEPH1, IFI44, S100B, S100A6, IFIT3, CRTAC1, IFI27L2, AKT1, TMED3, IFIT2, ETFA, HPGD, GMPR, PDLIM2, APBA2, BST2, BMP2K, MTUS1, OAS2, SLC4A2, COL6A1, AGRN, IFITM1, SLC18B1, VAMP5, C11orf24, LRRC75A, BAALC, LY6E, TPCN2, MT1F, IFNGR2, RPLP1, LAP3

Column: 43018_2025_963_MOESM14_ESM.xlsx-ED_Fig_3i_ref_markergenesetl-Pozniak_Melanocytic
Genes (162): RPS8, SDCBP, SLC25A3, RPLP2, RPL6, RPS16, EEF2, BTF3, RPL14, SELENOH, RPS13, RPLP0, RPL36A, RPS21, CHCHD2, RPL18A, VIM, LDHB, RPL4, RPL22L1, ATP5MC2, TOMM7, PHB2, RPL26, RPL10, CCT3, RPL28, RPSA, RPL12, RPS2, TUBB4A, RPS25, RPLP1, EEF1A1, RPS15, RPS18, RPS19, RPL17, SAT1, TPT1, RPS17, RPL13, HINT1, FTL, ATP5F1D, IMPDH2, CLTA, NPM1, UQCRH, RPL19, NDUFAB1, NSG1, RPL36, METTL9, RPL3, RPL7, GAPDHS, RPL24, RPL36AL, EIF3H, RPS23, ATP5MC3, SCIN, RPL22, EIF3G, RPL27A, RPL27, EIF3K, RPL18, EIF3F, RPL8, CHCHD6, RPL37, TKT, RPL39, HIGD2A, RPS24, RPL23, EIF3E, RPS12, FAU, MLANA, RPS14, RPL35A, RPL41, RPL21, RPS9, COX7C, ALDOA, RPL35, RPS6, CRTAC1, RPS26, COX5A, COMMD6, PABPC1, RPL9, MIF, RPL30, ATP5F1B, RPS4Y1, RPS29, RPL29, GABARAP, RPL34, UQCRB, PEBP1, RPL7A, RPL15, SLC25A6, RPL31, NME2, CHCHD10, RPL32, RPL10A, RPS7, UBA52, FDFT1, RACK1, RPL5, RPS15A, SLC25A5, RPS3A, POLR1D, RAB38, RPS4X, RPS10, ACTG1, RPL11, RPS28, HNRNPA1, IGBP1, VDAC2, ATP5F1C, RPS27, YBX1, ESRP1, NACA, TXN, RPS20, RPS5, PFDN5, RPL37A, HPGD, GSTP1, DNPH1, PIR, TRMT112, FTH1, RPS3, RPS27A, RPL23A, RPL38, EEF1B2, COX5B, RGS20, RSL1D1, RAN, RPL13A, AHCY, ATP6V0C, ALKBH7

Column: 43018_2025_963_MOESM14_ESM.xlsx-ED_Fig_3i_ref_markergenesetl-Pozniak_Mesenchymal_like
Genes (160): CEBPD, MXRA8, COL3A1, THY1, NRP1, KCTD12, PTMS, ITGA1, SOX4, SPRY1, MAP1B, ITGB1, FERMT2, TOP1, HMGB1, LRP1, COL12A1, COL5A1, PALLD, C1R, CAVIN1, BAZ1B, PCOLCE, ENG, CTHRC1, MATN2, TIMP1, TPM1, UACA, ANXA1, GNAS, VCL, STARD13, LUM, COL1A2, SELENOM, RUNX1, CFH, TPM2, VCAN, TNFRSF12A, HTRA1, FAM133B, DCN, MPZ, CYBRD1, IGFBP4, PDGFRB, S100A6, TGFBI, PNRC1, NCOA7, COL18A1, NDRG2, SH3PXD2A, BGN, LIMS1, PRSS23, PLPP1, TAGLN2, FOXP1, TCF4, HDGF, PRNP, AKAP13, ZFP36L2, IGFBP7, AQP1, ANXA2, CSRP1, FGFR1, PTN, BZW1, SH3BP5, FBLN1, S100A10, POSTN, LIMA1, LAMB1, PTMA, FSTL1, CCDC80, IGFBP2, NFIB, ITPRID2, LAPTM4A, CST3, PPIB, TXNIP, COL5A2, CALD1, SPTBN1, LGALS1, COL15A1, MARCKS, TMEM47, HSPG2, COL9A3, CNN3, ATP2B1, PGRMC1, SPARC, COL4A1, UBL5, UBC, SERPING1, NR2F2, HIF1A, LAMC1, COL6A1, EMP2, PMEPA1, PRRX1, RNF24, MRC2, LTBP4, TPM4, MGP, COL6A3, DEK, LHFPL6, UTRN, TMSB10, FBN1, PBX1, AHNAK, ANTXR2, COL4A2, PMP22, H3-3B, GSN, TUBA1A, COL6A2, RHOB, TGFBR2, QKI, ITM2C, TNC, COL1A1, IFITM2, JAG1, CD9, FN1, S100A4, FXYD1, GNG11, C1S, RGS16, TIMP3, H3-3A, ID3, ARGLU1, PHACTR2, MMP2, ITM2B, RAP1B, MYL9, CCN2, TMSB4X, MDK

Column: 43018_2025_963_MOESM14_ESM.xlsx-ED_Fig_3i_ref_markergenesetl-Pozniak_Mitochondriallow_quality
Genes (115): FCRLA, GPNMB, PTPN13, ZEB2, CC2D1A, ITM2B, CCDC80, MT-ATP8, AEBP1, EDNRB, SESN3, TBL1XR1, MT-CO1, PLP1, DDX17, DCT, ELOVL2, PTPRG, NLGN1, ATRX, APOC1, SOX4, PCDH7, ZBTB20, ALDOC, KIF13A, IGSF3, CDH19, CHML, TSC22D1, SLC44A1, ITGAV, MT-CO2, PFKFB2, AP1S2, ADGRG1, HP1BP3, MT-ND4L, HMCN1, TAOK1, PLAT, LGI4, TXNIP, TNFRSF21, UBL3, MOXD1, ENAH, MT-ND5, CEP170, MT-ND6, ZFHX3, KCTD12, CHL1, NES, PLCG2, APOE, ATP1B1, SORT1, PTPRZ1, ETV1, DDX5, NMT1, CTNNB1, FRMD6, GPRC5B, ALDH1A1, APP, MPZL1, TBX2, BICD1, LMO4, GPR37, RNASE1, HES1, NBL1, PRKDC, KCNJ10, F2R, SPRY1, MT-ND3, TRIM2, ATP1A1, BCAN, DST, SPP1, SYT11, RBMS3, OPN3, LPL, PTPRJ, ERBB3, CEP85L, MGP, HSPA1A, MEGF10, CLIC4, CCDC50, CPQ, FSTL1, HSPA1B, LSAMP, ROBO1, TF, FADS2, NFIA, CLTC, GLG1, SNX22, PRCP, SORL1, IGSF8, AKAP9, TEAD1, PKD2, PIGM

Column: 43018_2025_963_MOESM14_ESM.xlsx-ED_Fig_3i_ref_markergenesetl-Pozniak_Mitotic
Genes (610): RBL1, MCM5, KNTC1, RECQL, CDCA7L, SNRPD3, PHF19, HMGA1, LSM2, ATP5MC1, PHLDA2, FANCL, CENPL, NEK2, PTTG1, PARP1, H4C3, KIF15, RFC3, RIF1, RAD51AP1, LSM3, PIGX, DBF4, ASPM, HINT1, MCUR1, RAN, NDC80, LSM5, PTDSS1, CMC2, SLBP, CENPA, HMGN2, CHRAC1, ICMT, ZGRF1, PCNA, FDPS, HNRNPA3, STMN1, CHAF1A, ANP32B, AEBP1, CHAF1B, JPT1, SASS6, UBE2T, HMGN1, EIF4EBP1, CISD2, KIFC1, DEK, CTPS1, THOP1, TEX30, NUCKS1, SGO1, TOMM5, UBE2S, KIF2A, FMN1, CBX5, CENPS, KNL1, DIAPH3, THEM6, TOP2A, E2F3, DTL, CCNA2, PGP, PRIM2, EIF2AK2, CCDC14, LMNB2, NUP62, KPNA2, CALM2, DNMT1, PSMG3, MIS18BP1, HEY1, SUPT16H, NBL1, AURKB, ARPP19, RFC5, GMPS, PCNT, YWHAH, DCBLD2, H1-10, H2AZ2, WDHD1, MXD3, SKA3, REEP4, ARL6IP6, IFI27L1, DLGAP5, SNRPF, CDC6, SIVA1, SRSF2, BLM, SAP30, CDCA3, SLF1, ACYP1, TUBB6, ITGB3, AKR7A2, NUSAP1, HPF1, PSIP1, SSRP1, HELLS, AKR1B1, PRADC1, FOXM1, CEP55, PPIA, TTK, NT5DC2, NUDT21, SUGP2, SRSF10, LMNB1, TUBB4B, POLA2, DONSON, MAP3K20, USP37, PPIF, WLS, BCL2L12, PA2G4, ITGB3BP, TMEM98, MSH2, IL1RAP, OIP5, MYH10, GPR180, FANCI, LIG1, HNRNPAB, SUMO2, ECT2, LMF2, FAM111A, TONSL, TUBA1C, HADH, CENPU, RPA2, CKLF, MTHFD2, SNRNP25, GGCT, CKAP2L, RCC2, POP7, ACAT2, KIF23, IFT25, RNASEH2A, RACGAP1, POLE3, LRRCC1, RBBP4, PAXX, NSD2, TEDC2, WDR76, RFWD3, TSEN34, NRM, FARP2, FOXRED2, EXOSC9, PLK1, SLC43A3, BRIP1, CDCA4, DSCC1, CENPH, CENPK, SMIM19, ATAD2, CDT1, CTNNAL1, POLD3, CENPB, DHX15, TMX4, ISG15, PTBP1, C21orf58, CCDC18, SNRPD1, CTXND1, ZNF519, CARHSP1, CKAP2, HMGB3, FANCG, ASRGL1, CASP2, SLC25A40, CEP78, TPX2, CCNB2, PTMA, TFDP1, POLR3K, DNAJC9, PFN1, SMC2, PRIM1, HSPA1B, RANBP1, CDC27, PRC1, TMPO, CDC45, PHTF2, RFC4, NAA50, DIAPH1, MPHOSPH9, BRI3BP, STIL, CNTLN, AURKA, SPC24, PEA15, DEPDC1, CEP135, MYO19, XRCC2, CCNB1, FBXO43, GINS4, CLSPN, MICOS10, E2F2, KIF4A, PAQR4, HDGFL3, UQCC2, WEE1, TUBB, RHNO1, TOPBP1, TUBG1, USP1, THOC3, CPAP, HLTF, GJC1, MND1, RRM2, PRKD3, PLK4, CDC25C, RAD54B, NUDT15, TPRKB, NASP, CENPE, RFC1, TPM4, XPO1, IPO9, COMMD4, FCRLA, RAD23A, NCAPG2, NUP85, SPAG5, HMGB1, JPT2, H2AX, H2AC12, H1-4, CBX1, BAZ1B, NCAPD2, SNX10, TES, ACTL6A, MMS22L, EXO1, BRCA1, COQ2, GINS2, RFC2, SPDL1, TUSC3, BOLA3, SMC3, EXOSC8, LRP12, CCNE2, RCCD1, TTF2, BUB1B, PCLAF, ORC6, ANKRD9, RBBP7, KIF14, CNN3, CCDC167, MCM8, CDC20, TMEM97, TMEM237, COPS3, CALU, KIF2C, SLFN5, RAD21, CDCA7, THBS2, ADAM15, AP2S1, TACC1, RAD51C, DCTPP1, ANK2, FAM111B, ACOT7, ARHGAP11A, CSTF3, ASF1B, KPNB1, CBFB, MAD2L2, FAF1, MCM2, CCP110, FH, RB1, PPIH, DTX3L, MSH6, PLSCR1, RPA3, LGALS3BP, PKM, MIS18A, SAMD1, SAC3D1, CACYBP, SDC3, CKS2, RHEB, PPM1G, ABHD2, NCAPG, UHRF1, ZNF367, CDCA8, NDUFA6, NCAPH2, YEATS4, TYMS, CENPF, SHCBP1, ZFP91, CIP2A, PARP9, SRRT, NUDT1, SRSF3, GLO1, ATP5MF, TACC3, UFD1, RRM1, PAICS, IPO5, ERH, FN3KRP, GMNN, PHGDH, CREB5, POLD2, HNRNPD, CALM1, CKS1B, NDC1, MNS1, HNRNPA2B1, RPA1, ANLN, RECQL4, ANAPC11, CENPW, SAE1, MCM6, NUCB2, BRCA2, PSRC1, POLE, MZT1, CEP97, DDX11, LRR1, RAD54L, HNRNPF, CDCA5, CCDC34, EBP, CDKN3, CCNF, RAD1, TK1, CENPQ, HAT1, TPGS2, OAS2, MX1, MELK, MANF, CENPM, SNRPA, CDCA2, CHTF18, CEP152, POC1A, MRPL37, ATAD5, IFI44, CBR3, HAUS1, NEIL3, GPSM2, NEMP1, MYBL1, MCM7, MDC1, POLQ, CDKN2D, NUF2, PSMD1, BIRC5, E2F1, PRR11, CEP295, SNRPG, STAT1, KIF22, IQGAP3, RPL39L, SMC4, PXMP2, RBBP8, DEPDC1B, HIRIP3, BARD1, FBXO5, DSN1, MRPS11, SRPK1, IFI44L, HAUS8, KIF18B, TCF19, PKMYT1, POLA1, CHEK1, MCM3, H2AC20, DHCR24, DHFR, EMP2, KANK2, SPCS3, PLXNC1, SCRG1, PTP4A2, SYNE2, TEAD1, FIRRM, SLC29A1, MOXD1, LSM4, CDC25A, PBK, ECM1, MKI67, CNOT9, GEN1, UNG, TIMELESS, UCHL5, CDKN2C, CCT5, CENPX, KIF11, H2AZ1, CD83, CENPN, RMI2, SNRPB, DAXX, MACROH2A1, CSE1L, TUBA1B, MCM10, SPC25, MEA1, SUZ12, PIMREG, FIGNL1, GINS1, TMEM106C, COPRS, CASP8AP2, PLP2, PRKDC, GTSE1, E2F7, NDUFB2, HJURP, COX17, HERC6, ARL6IP1, TLNRD1, RNASEH2B, CEP15, MTHFD1, SLC25A5, BUB1, UACA, MT2A, DTYMK, MAD2L1, TRIP13, CDK1, FANCB, PSMC3, ITGAE, KIF20B, MYBL2, HMGB2, ALYREF, AMOTL1, NCAPD3, ANP32E, SGO2, FABP5, GGH, SMC1A, UQCRQ, OAS3, CMSS1, DDX39A, XRCC5, HMMR, TMEM14A, FANCA, ZWINT, HINT2, POLD1, ZWILCH, VDAC3, BTG3, DBI, MASTL, TP53I13, ELAVL1, CIT, DYNC2I2, PLAT, NFATC2IP, ATP1B3, IDH2, ATL3, PGAM1, NDUFB1, SRSF4, SNRNP40, SKA1, PSMC3IP, BUB3, FANCD2, DHTKD1, UBE2C, MCM4, NFIC, VRK1, SRP9, ESCO2, TCOF1, UBR7, NUP205, H1-2, CCNE1, NCAPH, FSTL1, SKA2, DUT, FEN1, EZH2
